Paper: PMC10682155
Gene lists read by software from the paper's tables and supplementary files (Rummagene). Names were converted to human gene symbols, whatever the organism studied; row order is not kept.

Column: fonc-13-1258951.nxml--AHNAK_expression_related_genes_Top_50
Caption: of 33 cancers in TCGA, in order to explore the function of AHNAKs ( **Table 5**)  AHNAKs expression related genesGene SymbolKRT6AGJB3PKP1GJB5KRT5BICD2PERPTUBA4AMICALL1CLCA2LAMB3DSC3FAM83GSERPINB5DSG3SFNDSPTRIM29KCTD11KRT14TLDC1ANXA2FAT2BNC1COL17A1PKP3TUBB6ANXA2P2DUSP7LAMC2KRT17CDH3ADGRF4KLC3FAM83BCERS3IL20RBRP3-523K23.2TENM2SLC2A1DSC2GJB2ITGA6GSDMCLAD1LAMA3FSCN1FAM83AIFFO2S100A2
Genes (50): NUMB JAK1 KLF7 CAST CSNK1A1 SEC24B CACUL1 UBN1 CSNK1G1 LUZP1 HIPK3 SLAIN2 VPS4B AFF4 MFAP3 RIC1 ZFP91 SLK FKBP15 MARK2 MYO9A MIDEAS ATL3 MYH9 WASF2 SPOPL EFCAB14 LRRFIP1 SPTY2D1 AP4E1 TRIP11 SUSD6 HAPSTR1 ASXL2 BTBD7 GAPVD1 TRIP12 TMEM127 CTNND1 STRN MAP3K2 CAB39 SP1 ZDHHC5 MYOF MTF1 TMOD3 FBXW2 ADAM10 CNOT6L

Column: fonc-13-1258951.nxml--Unnamed_3
Genes (48): PKP3 BNC1 LAMA3 KLC3 IL20RB KRT6A GJB5 CERS3 FAT2 LAD1 DUSP7 TUBA4A SLC2A1 MICALL1 ITGA6 IFFO2 ADGRF4 SFN MEAK7 KCTD11 GJB2 SACK1A SACK1G KRT5 PERP GJB3 DSC3 SERPINB5 CDH3 S100A2 BICD2 LAMC2 CLCA2 DSP TUBB6 COL17A1 GSDMC SACK1B TENM2 PKP1 LAMB3 ANXA2 KRT17 TRIM29 DSG3 DSC2 KRT14 FSCN1
